Gene lists read by software from the paper's tables and supplementary files (Rummagene). Names were converted to human gene symbols, whatever the organism studied; row order is not kept.

Genes (5): ASCL1 EVX1 PIAS4 SOX17 SOX18
Column: 12864_2017_3635_MOESM3_ESM.docx-0-Unnamed_0
Caption: act as transcriptional regulators as well as other regulatory genes such as ASCL1 and POU**3**  Target gene expression of regulatory genes enriched in class ‘Regulation of gene expression’ at 8 h. (DOCX 95 kb)

Genes (9): DKK1 GSC HNF4A IGF2 MMP7 MUC1 PCSK6 TPH1 VDR
Column: 12864_2017_3635_MOESM3_ESM.docx-0-Unnamed_1

Paper: PMC5364625
